Paper: PMC12042900
Gene lists read by software from the paper's tables and supplementary files (Rummagene). Names were converted to human gene symbols, whatever the organism studied; row order is not kept.

Column: sciadv.adt9846_sm.pdf-0-MT2D
Genes (6): CHD2, ITPR3, MT2A, PCLO, ROS1, TSC2
